Paper: PMC8605816
Source: Rummagene, which extracts columns of genes from supplementary tables. Genes are given as human symbols even where the study used another organism, and not in the table's order.

Column: main.nxml--Probes
Caption: highest gene-trait significance were confirmed as the hub susceptibility genes for COVID-19 in LUAD (**Table 3**)  Genes significantly correlated with the diagnosis of COVID-19 from brown moduleMEA1MRPL24PPIHEBNA1BP2MRTO4RABEPKTRMT112PFDN2PFDN6NDUFS3MRPL57PSMA7NME1SNRPFGNL2TIMM23NDUFA6SNRPD3ADSLSNRPD1ERHROMO1
Genes (22): NME1 EBNA1BP2 ERH SNRPF TIMM23 MRTO4 MRPL57 MEA1 PFDN6 MRPL24 ROMO1 GNL2 ADSL SNRPD3 PSMA7 TRMT112 NDUFS3 SNRPD1 PPIH NDUFA6 PFDN2 RABEPK

Column: mmc4.xlsx-GSE147507_diff-Supplementary_Table_3-1_Differentially_expressed_genes_between_SARS-CoV-2_infected_LUAD_samples_versus_non-affected_LUAD_samples_from_GSE147507
Caption: Supplementary data 4
Genes (285): MVD TNFAIP6 DBI ALDH1L2 COXFA4L2 RASA2 BMAL2 DDX60L KRT8 EPHB3 HERC6 FASN MVK SNRNP25 RUNX2 GALK1 EFNA1 ID1 ARRDC3 TRANK1 MBD3 ZNF697 RAB42 PRADC1 RIBC2 C10orf62 FSD1L POLD1 NTHL1 EIF2AK2 RBMS3 UBASH3A SERTAD2 RND3 ZBTB10 TNFAIP8 VLDLR TDRD7 CDC14A N4BP3 LRRC45 OPTN CLU CDKN2C PIERCE1 DNAAF8 FRMD6 TCP11L2 ZNF771 CDCA3 CRYM NAV2 ADH1C KIF21B PGP C21orf58 OTUD1 ERRFI1 STK38L KLF10 CIDEC NT5E LIF WDR90 DDX60 IFIT5 LIFR ALDH16A1 BLTP3A FOXO1 FGD4 ITGAV IRF1 PSAT1 TUBE1 JAG1 SERPINB9 TM4SF4 H2BC13 MAP2K6 TIPARP CD274 RNF19B NHERF1 RAI14 SERPINB7 SAMD4A TYMP SAPCD2 KLF9 TNFAIP3 STX11 HSPA13 LST1 TREX2 TGM2 CBS PARP9 GPX2 PTX3 RAP1GAP PRDM1 SLFN5 MYLK2 PPP1R15A NAMPT RBM43 BEST1 AKAP12 ZNF671 CFAP184 TRIM36 ZNF426 PFN1 RASL11A HSD11B1 SLC25A10 MORC3 NCF2 ADTRP TPGS1 TMEM156 UBE2L6 CPM LSS ZNF614 SAC3D1 ZNF185 CDK17 GLYCTK ETS1 NRIP3 AMOTL2 ADAT3 EREG ZMYND10 MTHFD2 NFKBIA XDH KIF12 CSF3 UGCG PDGFB DHCR7 ZNFX1 HIVEP1 OAS3 ATP6V0E2 ARL5B PNPT1 CDCP1 HERC5 CFLAR MCTP1 ZC3H12C BIRC3 KLF6 OGFRL1 C9orf152 DDC PYROXD1 RBP7 LRRC26 INHBE CYP1B1 ADORA2A SP100 CLIC4 NT5DC2 SPEF1 SNRNP70 RNASEH2C SUSD3 JUN ANK2 DYNC2I2 TNIP3 PDZK1 OSMR IRF9 CHAC1 PHLDA1 FNDC3B SPDEF PARP12 GADD45A PDCD1LG2 RAB26 APOL6 FBXW9 STC2 ASNS COXFA4L3 IL31RA DNAAF3 ANKRD33B KMO DLC1 PEAR1 MCM5 CSF2 STAT2 UCP2 ICAM1 PDP1 USP53 PARP14 C1orf53 PLAUR TRAF1 DTX3L STAT1 PACSIN1 HRH1 POLR2L KIF20A PIF1 PCYT2 CCDC34 RNFT2 XKR9 KLF11 PHF11 AGR2 NCOA7 ADH6 H2BC17 FGF2 GTPBP2 ITGA2 OLR1 ZNF570 ADI1 MYPN HES6 CD68 IRAK2 HIVEP2 TNFRSF9 ANTKMT BACH1 SLC7A1 NIBAN1 NR1D2 PHLDB2 ARRB1 TUFT1 ANXA3 RECQL4 HELZ2 ZNF627 SELE H2AX DEGS2 SOD2 MXD3 TUBB4B TRIM14 NEDD4 GRB10 SAT1 TONSL BCL2A1 CD55 FOXJ1 ANKRD1 GCNT4 ULBP1 COMMD4 DNAH17 TMT1B NINJ2 GLIPR1 B4GALNT2 NKX3-1 TRIM25 PCK2 ANKS4B RIGI CLEC11A NRGN ELN SLC33A2 CCL5 QKI

Column: mmc4.xlsx-GSE163547_diff-Supplementary_Table_3-2_Differentially_expressed_genes_between_SARS-CoV-2_infected_LUAD_samples_versus_non-affected_LUAD_samples_from_GSE163547
Caption: Supplementary data 4
Genes (1392): ANKIB1 LIG4 ZNF607 FHL1 LMOD1 DACH2 CRYZL1 IGBP1 ARSK RIMS3 ATP10D HIBADH EML6 LAMP3 UNC13A ENPP4 INSIG1 VPS72 SOX15 SH3YL1 ST3GAL5 SYT17 PHC3 GAS2L1 IMPG1 TIMM8B PDLIM7 NDUFA6 TCEANC PFAS INPP5E ZNF672 TCEANC2 SKIC3 PREPL NIPAL3 GK5 NME1 APOOL ZNF79 IER3 MAP2K6 SH3BP4 CENPX PYCR2 GRAMD1C WDR37 SEPTIN6 LEAP2 RBM12B APOA5 A4GNT RGPD8 KRT4 KMT2E MIMS2 TCP11L2 TTC39B GALC PCARE RASSF4 TNKS ANKAR MRPL18 NOTCH2NLA BORCS8 PFKFB2 BCAR1 RECK ERH ZNF253 PGF TBC1D5 HJURP CREBL2 ELK3 RRS1 GLRX GPALPP1 MPP7 IKZF2 TRIM47 PABIR3 ID1 TIA1 DUSP2 OSR2 CHGA UPK3BL1 FOXL2 ZNF117 GCN1 APMAP ABCA1 KCNAB3 TMEM132E GPC1 SNRPD3 RABEPK RELT ANKRD20A1 GOLGA6A ERBB3 SPMIP2 PPP1R10 SFRP5 ZNF792 PRDM10 AOX1 NCOA5 ROM1 RBM33 RBM44 TNFSF4 TSSK3 MLLT3 SLC2A12 BAG3 CYP2U1 TBC1D8B NME9 POPDC3 TIMM23 PLSCR1 TNFAIP2 COMMD4 LGALS4 KIF5A CCDC125 AGMO UBXN2B TK1 TCP11 FCGR2C COX17 FGGY CEMP1 KCNN3 NHLRC3 SHB PROS1 GXYLT2 ARC TMOD2 LFNG ZNF625 C2orf15 IGIP FAT2 ZNF142 BAIAP2 PTGIS SPATA7 ERO1B CDKL2 RAB37 CCT5 SORBS1 CYFIP2 TIMM10 LTBP2 ANKRD46 PPARA EDA ALDH1L2 C12orf76 TRIM75 XKRX BHMT SDHAF4 PSEN2 BTN3A3 FRRS1L DYNLT2 SWT1 CEP170B SPAG9 IMPACT RNPC3 PAF1 WDR77 THAP9 RALGPS2 BOLA2B TMEM8B ROR2 KLF11 RNF150 TRIR DDX39A KLF9 STAG3 SAC3D1 WIF1 SLF1 CPED1 PEBP1 MACROH2A1 SCTR LYPD2 TACC3 TMEM232 PBX1 FHIP2A IMP3 RIC8A RICTOR ZFP90 ACVR2B HOOK1 C18orf54 RALGPS1 PPRC1 CLDN12 BMP8B CTRL QRFP PUM3 RNF125 APH1B GOLPH3L PFDN2 SBK2 AVPR1B MR1 HSPA1A TLNRD1 FUS MUS81 ARGLU1 SCAI NMNAT1 C1orf115 ZBTB41 VASN CD302 PIM3 TAS2R43 FLT4 SOX18 KICS2 GTF2IRD2B NOP16 LANCL2 SPC25 CLTRN SLX1A CBX5 PDE8B TTC21B DOK6 CTSO CA5B AKR1C4 STON1 RANBP3 RBM43 NKAIN3 KCNT2 WNK3 TLCD5 LCN2 CHAF1B FGD6 DNAJC30 BTN3A2 SENP7 LOXL1 DDX60 HMGN5 UFL1 EYA2 FAM222A GCC2 TUT7 MAGEA9B FMO5 MCRS1 BNIP3L NOL6 SIX3 FOXN3 DLK2 GSS JMY NUAK2 UBA6 EHHADH ZNF561 ZNF512 BCAS1 WNT8B GABARAPL1 NDUFAF8 C1orf21 ATP6V1G2 DYM SP1 LACTB PRSS16 ARL17A ZNF449 FSCN1 ZBTB37 TARBP1 GOLGA8N ID3 HMCN1 DGKE PJA2 CCDC191 MYBBP1A TMEM158 GKAP1 RAD52 SLC7A5 FGFRL1 TCOF1 PRAG1 DEPDC4 HIF3A MBNL2 HMGCS1 TNFRSF12A ERBB4 LIAS PROX1 CLUL1 CARS2 C1QL4 DPF3 PRSS37 TBCEL DRP2 ZNF391 CDC40 CEP72 ESAM SCD HPCAL4 NLRC5 BLOC1S3 TP53INP1 L3MBTL2 AARSD1 OXR1 CXXC4 GRPEL1 SSBP3 MMAA PCYOX1L ATP23 ZFP36L1 PNISR ADD3 AEN YPEL2 PGBD2 TM2D1 H2AC11 CLTB ROPN1L MSI2 THOC3 BAZ2B SHBG CCDC171 CAB39L NOP56 ATXN7L1 VGLL4 TRIM11 NHLRC2 ARHGEF39 POU3F4 GPKOW GARNL3 FBXO31 ZNF324B TOE1 HYDIN GNL2 CDH1 MYO5C ZNF665 RABL2A NAPEPLD FANCG UBE2H BBS9 LMF2 RPL9 ZNF503 SEPSECS PIK3IP1 LOC102724594 RIBC2 TRIM65 UNC79 NBEA SMTNL1 SLC10A7 DMGDH RPS6KA4 UGT3A1 TMEM11 ZNF852 TFAP2E PPP1R12B SMIM10L2A LONRF1 TRPC5 MPDZ BKGD SLC44A5 PER2 GOLGA8M PCDHA10 CFAP43 SRRT CAMK2N2 NSUN7 NSD3 RNF170 MED28 PIGN ONECUT2 AKAP6 PIKFYVE PURG SNRPB PPIL6 PAGR1 TMEM169 FBXO3 PLEKHA5 ESRP1 STEAP3 RRP9 FRMD5 SMIM14 CTNNA3 ANKRD36C POLR1C TFR2 BFSP1 CP MCF2L2 SUPT3H DNAJC2 TPTEP2-CSNK1E DORIP1 DKK3 HACE1 YDJC RASSF1 H2BC18 LVRN SYNPO MFSD2A DLG2 NAPB USP25 NREP MRPS26 HOXA11 GVQW3 TUBB4B SLC24A1 SHMT1 PSMD3 F2R PFDN6 ZNF624 PIERCE1 NUDT7 FAM114A1 RAB29 FKTN HLA-A KLF3 SNAP25 GPR75-ASB3 ZNF737 NEK7 CCNG2 PPP1R12C TP53I3 TTC23L ZNF277 TRANK1 PPM1L TNRC6B RBMS2 LRPAP1 STX3 DUSP6 PTPRD ANKRA2 FAM156B MGAT4A VPS13C RNASE4 ERAL1 FBXO36 IL33R PCMTD1 CALCOCO1 CCDC17 FAAH2 DENND11 SNX30 ROBO1 C1RL DGAT2L6 GABRB1 ADAM28 TRIM66 PIPOX GNPTAB NUP85 CLCF1 KLHL27 CEP97 ZRANB1 ABHD11 RNF169 LPP ZNF630 F8 ENTPD5 THNSL1 CCSER2 MROH1 WSB1 NDUFS3 CHD2 IL17REL TESMIN AGO4 GATAD1 LRP3 TDRD5 SNRPF SERPINH1 KRABD1 BRWD3 BCAS3 R3HDM2 AASDH GALNS VHLL GNAS ANKRD34A ZNF397 PNMA2 SLC44A3 TMEM135 ATM SLC43A2 ZNF678 DOCK11 MAP3K9 JMJD1C FOXE3 REP15 KLF8 EPG5 TLR5 ARL13A CREG2 KLHL13 CLMN CHAD RCC1L BTBD8 C1QTNF6 MTURN RNF126 NRXN3 SAT1 EZH1 CDKL3 DHRS2 CILK1 SFXN3 CCNG1 JAK3 ATF7 RNF43 CTDSPL CTSH DNAJC27 CELA2A RBM14 CAPN15 CFAP298 TSHZ2 DENND4A TEC PPEF1 NF2 GADD45B PATJ RAPGEF4 VPS18 POLK ZNF615 TRAPPC11 SH3BGRL2 POLI APOBEC3F EPS15 SLC5A2 CLDN20 ABHD18 PAQR8 LIAT1 MEA1 TXNRD3 RALGAPA1 C6orf89 ZNF574 DCT BEGAIN RIOX1 ZNF160 HGF LMBRD1 PLEKHM3 PLEKHB1 ZNF382 SHROOM1 AURKB H2BC3 IQCH DOK3 NUDT3 MBOAT4 FKBP7 GOLGA8R MEIOC MRM1 MAP2K5 MYO9A TRIM26 METRNL ASB14 EGR4 GPSM2 PPAN XDH NFKBIE CAVIN1 TMEM116 SLC66A2 OSTN MTHFS RGS13 PSMC3IP MRPL24 SLC7A13 ECRG4 CD46 ZNF558 POLG NR1D2 SFPQ LRCH2 RUFY3 PRKX HSD17B11 PRUNE2 KIF7 CITED1 CFAP68 BCKDHB LRRIQ3 PSMB10 LDAH DUSP19 HRAS UCP3 ZNF696 VANGL2 ULBP1 CDK19 KRABD2 HYKK IKZF5 ARHGAP30 INPP5B LRRC3C FBXL2 KIAA1328 UFSP2 UBE2C WDR26 ZNF212 MXI1 ARL16 EXD2 VASH2 POLR2L WIPF1 DNAAF9 HSD3B1 LMBRD2 IGFBP3 C18orf63 DNTTIP1 SYTL2 SLC25A40 LGSN NDUFC2 SERPING1 XRN1 TRPC1 TOMM40 RELB DBNL SHPRH NKX2-8 MTG2 ZNF516 CLPS FAM241B AKR7L LYPD3 SLC10A3 FBXL20 DDX17 ZIC4 SLC3A2 DPYSL4 JAK2 LRRC4 STX1A MBD5 GAB3 SCAPER BRPF1 ELAPOR2 CCNQ PDP2 NIBAN2 NANS RAG1 HNRNPA1L2 DLX3 CENPM ZFP62 CAMLG ZSCAN5A ZNF98 AMPD3 RFX3 MTSS2 CEP152 SYDE1 ZNF32 MIGA1 SLC25A36 ZNF483 ELK4 INSIG2 GOLGA6L9 ARID4A NCMAP N4BP2L1 ABRAXAS1 NEK5 TUBB6 KLHL3 OTUD1 KSR2 EXOSC10 PKMYT1 TLR7 C2CD5 CD36 LY6G5C NSMCE3 TRPS1 MYOM1 EIF5B TTC3 INTU CAMK2D SLFN5 ATF2 FMNL2 THAP6 FBRSL1 SLC35E4 C11orf96 DUSP5 HLA-DPA1 MLLT1 GATAD2A APOL6 CHIC1 NKTR RFTN1 FASN WIPI1 CABP4 RNASEH2A GATD3 ZP2 IKBKG PHC1 NRP1 EIF3L DNAH10 RAB6B EGLN3 CRYBG1 SFT2D3 RP9 MRTO4 RPS3A SLC40A1 DHFR2 HDGFL1 ZNF169 JUN LOC107983987 TTC34 KREMEN1 ZNF787 DENND4C NPPA ADAM21 BRWD1 ADAMTS20 ZNF25 AMOT ANGPTL3 SPRN DDX56 MBTD1 BLTP1 ZNF546 TM6SF1 DLK1 FEZ1 HBP1 VPS50 FAM234B ZCWPW2 METTL1 TUBE1 TMEM51 CENPC PLPPR1 KPNA5 VGF PPM1K PRKAA2 CTBS KBTBD11 KATNAL1 DGKZ TRIQK EIF4B EXD1 TPK1 PROZ IER2 SNX16 EFHC2 ITPRID2 ZNF138 CDCA3 APLP1 PEX1 IGSF10 COL4A3 WDR17 MT-ND2 MRTFB RHOT1 TBCB UCHL1 LRRC28 SNX13 PTAR1 OOSP3 SLC27A3 TRABD2A MSTO1 CDCA4 ARMC2 AMN1 AAMP TRAPPC14 TMEM106B CSTF2 RBM10 ENTR1 OPN3 HLA-DOA LHFPL5 SLITRK5 IDS RPS6KA5 ALPG HAL ZNF680 SAMD13 TUBG1 SULF2 PET100 EXOC4 PSRC1 JUNB RPP40 GPR155 CXCR4 LIPA SOCS1 SRGAP3 EIF3H RNF157 SLC17A5 LARGE1 ACP6 SPSB4 TNIP2 CALCRL KANSL1L REPS2 DNAJB4 PRCC DDX28 SLC12A6 IL17RD DNTTIP2 ZC3H6 PRKAB2 GNAL NCAPG GLS2 PELP1 KLHDC1 FGFR3 FKBP14 NEXN PAIP2B C5 L3MBTL3 CYP3A7 KCTD5 SIX6 PWP2 RFX1 CNTNAP3 PRB3 SLC16A4 GINS3 IL20RB KIAA1958 TET1 CHERP ELOVL7 ALDOC ZC3H12B RPUSD2 RAB8B MRPL17 MPHOSPH9 KDM7A GRIA1 EFCAB13 MYSM1 DISC1 GOLGA8J YPEL1 MED19 HLCS WDR31 BBX SLC26A2 PHLDA2 C20orf202 DDHD2 ANKRD13A LRP1B JRKL POPDC1 ZNF786 NEXMIF AK9 ALAS2 FRG2C ZNF519 GABRG1 NOVA2 POLRMT ZNF471 CNPY1 KLHL31 ETV7 CREB5 ZNF157 ROMO1 VPS41 CHGB KCNH8 STXBP5L CORO2A SURF2 SREBF2 ADAM22 ALDH6A1 ZNF429 PGAP1 EMC6 CCNI RGS17 IGFBPL1 GAB1 HELB RNASEL ZFAND1 MIA2 TMEM115 SETD5 NLK PABPC1 ACAA1 DMXL1 CDS1 ZNF573 ZNF175 ARHGEF6 SULT2A1 RORA TMOD1 GATA2 BTN3A1 WDR18 HSD17B6 SAMTOR IRX5 GDF9 LSAMP SLCO5A1 NDUFAF3 MYLK2 RAB5B TRIM69 C9orf72 NEFH ETAA1 PLXNB3 HNRNPM FAM221A ZDHHC11 TRMT61A LCAT C2orf68 NOP2 GSTM2 AUH KIF27 CREBRF HUS1B PCDHB4 TBC1D32 TRPM7 PDCD4 NRIP3 BAAT GRHL2 MPPED1 ZNF83 SRSF11 MAGEE2 EBNA1BP2 RABGAP1L COL2A1 OGT ANKRD1 PREB RAB13 TTYH3 TNK1 GDPD1 PGP ACTB ZNF460 CYYR1 CPEB4 RBL2 PNMA6A P2RX5 TTBK2 GNG4 BBS10 ASL RAD17 SPATA6 SAMD1 POLR1G SNRPD1 TPM2 MYO1D SMPD4 BBOF1 H2AC6 TRAPPC9 PPFIBP2 OTUB2 CGNL1 DPH2 PLP1 SLC39A10 KLHL28 TMEM161B ZNF891 POLR3H CRACD ZNF599 LYST ALG10B PITX1 STMN2 SLC17A7 EIF2S3 THAP2 AK7 TUBB2A NUP93 NSG1 TVP23C-CDRT4 TESK2 TMEM35A MYCL PRDM14 PBX3 CORO2B SH3BGRL RIMBP3C REEP4 RYR1 PPIH ACYP2 ZBTB25 MRPL57 CCDC186 USP45 ZMYND19 PCDH12 MED26 CYBRD1 ANKDD1A CDH26 PLD1 GRK3 CLYBL CDX2 ZNF534 PEX5L ATRX SLC13A4 ENTPD4 CDON SCO2 BCL11B SNX31 MARF1 SCRIB OBSL1 STON1-GTF2A1L C5AR1 FYB2 CHST14 MINDY2 NOL7 KLHL24 CDC6 LETMD1 MOSPD2 AKAP9 RPS6KA2 LZTFL1 STARD5 NUDT13 PKIB GALE ZBTB26 AKT3 MXD1 TXNDC16 NPIPB8 LSR H6PD H2AX CACNB4 EFHD2 CNPY2 HMGCL PUS1 EPCIP PSMC4 PAQR5 PLXNA3 SPATA31F1 NRXN1 SLC35D4 COL28A1 SLC66A1 CENATAC WNT2B RBP2 KLHDC10 SLC2A8 LANCL1 NECAB2 UTP14A FLNC STPG1 PTGR2 PER3 SYT16 KCTD16 RIN2 HOXC6 HSD17B10 PLEKHH2 WEE2 ERV3-1 TTC14 POT1 DNPEP ZNF33B ELAC2 CCDC39 CFAP184 PCDHA5 TC2N MORN4 ZNF774 MIDN EIF4A3 PSMA7 TSPAN31 NCBP2L HSPBP1 RASD1 FOSL1 ZNF333 GRIA2 PGM2L1 SLC52A2 TST PI3 ZNF514 ZKSCAN8 CDC45 TRMU LEPR LRRC7 FRG2 XIAP CCDC137 CUL4B TAGAP AGGF1 ZNF730 CNTRL PSMB4 FBP1 USP30 RHBDD1 VSTM1 PSMC5 DGCR2 NUDC TIMM21 ATG101 RNF113A RCBTB1 CARF EIF1B ABAT TTLL1 DBT GRB10 FGF7 STX7 RASA4 KIF13B POP7 ITFG2 NUBP1 SYTL4 LTB4R2 ZNF572 WNT5A HEPH ZNF493 SPIDR FAXDC2 LONRF2 SURF6 HLA-DMB PLEKHG3 TAS2R3 ARG2 NBR1 COMTD1 CCSER1 TRIM2 TMLHE MSX1 LAT2 SDCCAG8 CSGALNACT1 FKRP EPHA2 SKAP2 GPR63 USP49 TRMT112 FXR1 SNAI1 RABGAP1 BEND6 CKB STEAP2 ITPKA UHRF1 GMCL1 ADSL TMEM170B ZNF345 SEC16A PSMB3 SERTAD1 SLIRP PFKP FGF11 MXD3 C11orf42 THSD4 AHCYL2 SYT11 CHRNA10 PCDH11X CIMAP3 SLC28A3 ANKRD33B GOLGA8O ZBTB44 EIF2B4 TMEM26 VAMP4 OSGEPL1 C15orf40 PUS10 CAPN14 GABRA2 H1-7 NAGS ASB17 TSLIG2 PPP1R16A SOCS3 KTI12 CLIP3 NT5E SLC60A1 ZFP2 HSPE1 ASPH BRD10 VDR TUSC2 ASAH1 SLC2A13 AP3S2 CDKL5 LOC100533997 TBCK TAF1C PAX8 SMIM20 HPS6 C8orf58
